Paper: PMC5568345 (part 5 of 5)
Source: Rummagene, which extracts columns of genes from supplementary tables. Genes are given as human symbols even where the study used another organism, and not in the table's order.

Column: 12864_2017_4001_MOESM4_ESM.xlsx-Sheet1-Unnamed_27
Genes (1220): SACM1L, VWA8, SNORC, NEK1, FRA10AC1, ZNF211, ARID4B, TLL2, ZMIZ2, AIMP2, PLXNC1, NR3C1, SLC25A19, NR6A1, TRAK1, CABYR, DOCK10, HLA-DOB, SLC30A2, FAM241B, VMO1, FXN, PPP1R2, TOB2, ARPC2, CPSF3, DGCR8, DNAJC9, PCK2, ECH1, EIF2S1, PARVG, FRMD4A, CS, RFLNB, BRK1, GALNT2, C6orf118, SIAH2, SLC25A26, CREB3, GPD2, NCOA6, DLGAP4, TMOD2, F10, AURKA, ZNF410, NLGN3, HSP90AA1, FDXACB1, BLVRA, GNAT2, DESI2, GTF3C5, PRDM4, ABLIM3, HS3ST3A1, UTP18, INPP5B, DDX20, GREB1, NBEA, CEP78, ABHD2, VPS53, BCCIP, ACSL4, SORBS1, PINX1, DPY30, PTCH1, STAT1, FAM219B, SPRR2D, AKAP11, FBXW2, MBOAT7, CEP152, SHC1, LCAT, ARAP1, SPRED1, IVD, DYNLT1, DGKQ, PRMT3, SLX1A, SLC16A4, SPCS3, CAPZB, PYY, UST, RRP9, IFNA17, SLA, NEK11, WDR5B, CLU, DCUN1D4, SMYD2, CCDC86, MAP7D1, PLPP5, SYNRG, RINT1, SFSWAP, ACSL1, RPS25, LDLRAP1, SDS, SEMA4G, IFITM1, LTA4H, AAAS, MACROD1, NSMCE4A, ZNF618, MARCHF5, NIBAN1, VPS26B, PCNX1, ALG2, MATCAP2, GGACT, TMEM106C, NSD2, PSMB10, NOP53, SUV39H2, FAM168B, EDRF1, STON2, MT-CYB, AHCTF1, HNRNPH3, SLU7, SLC37A4, PUS7, YIPF1, HOXD3, OSBPL3, TRHDE, KDM2B, ATOSA, TMOD4, WIF1, WDR11, RIN3, ZNF511, HAUS7, GSDMA, SGK1, IFI27, SYT13, NRDE2, DCAF4, DYNC1LI2, QTGAL, F2RL2, FBXL4, ARHGEF26, NOXA1, FAM199X, FITM1, PPAT, EMC2, RCOR3, BFAR, MYCN, ATXN3, C10orf88, EGLN1, CSNK2A2, PTTG1, TRUB1, ZNF7, PTGS1, PGGHG, MBTPS1, SPCS2, PSMB4, NR1H4, SND1, CNPPD1, OGFRL1, VAMP4, RAPGEF4, ZNHIT6, CCDC24, MRPL18, COX19, ANAPC16, FTO, MYCBP, MIB1, ACOT13, PPP1CB, DOP1A, SPHK1, COX4I2, KCNQ5, NOTCH2, MFF, RANBP1, BCAS3, CHODL, ENTPD1, FOXN3, CCNG2, TMEM176A, SNX16, SLC3A2, ANAPC13, CCDC3, MALRD1, ANKS4B, GABRB2, FHL1, ATP2C1, SUPT7L, MYH3, LPIN3, GAB1, HIF1AN, GAPVD1, PLAAT5, NEIL1, ALG8, UTRN, SECISBP2L, PGAP2, JAG1, JAK2, SLC23A1, CLASP1, PEX2, AGL, NOX4, PAK2, PACS1, SHISA2, TIMM22, TFB2M, SVEP1, PKM, H3C1, PRCC, ASB3, NAA15, VNN2, MFSD12, EFR3A, SH2D2A, KCNA5, CREG1, WDR75, HLA-F, PHKB, TUBA1C, MIS18BP1, MGST3, YWHAH, PPP4R3A, SPO11, SEC61A2, TRIM4, TOMM40L, RTP4, METTL9, LSM6, MED27, SLC6A8, CSRNP3, RAD21, EI24, SATB1, CFAP418, CDH15, ACO1, XIRP1, CYP2C19, SMIM11, COG2, MPC1, ACO2, LMBRD2, EFNB1, GSTK1, GCNT2, RASGRP1, MASP1, PLEKHA8, RDX, SGMS1, RHOJ, YWHAZ, PRKD3, IRF2, CHST9, CALCOCO2, RUFY2, LYSMD2, SULT2A1, WDR19, ALG11, SMUG1, TALDO1, AFF3, UBA5, LAMP2, SDSL, USP3, DCDC2C, UVRAG, ZNF583, TRIP4, GNL3, CCDC71L, KLHDC10, AP2M1, RAPGEF2, COMP, IFI44L, S100A7, BACH1, ANKS1A, TET2, ANXA4, CCL15, GCK, SLC37A3, SYF2, CCDC172, PLPP4, VPS39, PGBD5, EFNB3, USP9X, BTRC, POGLUT1, ACP4, TSPAN7, MAPK8, PSMC1, CNTNAP2, SMAD9, PLCL1, AFF4, CDK10, IL17RC, ATP5F1E, HLA-DOA, TMEM33, STC2, HMCN1, GSDMC, TMEM106B, ZC3H11A, ZNF644, DENND5A, FBLN1, ACTL6A, COQ6, EYA2, WDFY1, GABARAPL1, MAP10, AKR1E2, SIRAL2, ADTRP, DENND2D, DYRK1B, SLC25A32, APC, CDC5L, POPDC1, HMGB1, CNTNAP5, BAIAP2L1, PXDC1, GBP2, KLF1, MIMS2, DTNA, TTC32, CLTRN, RPL12, SRL, WWP2, TRPC1, SNX10, TMEM177, KLHL27, ZFY, COG5, LRRC3, CUX2, PHACTR1, AGBL3, CPAP, PARP11, UBXN7, ZMYND8, TRAK2, PIGG, CKM, PIP4K2A, PDZRN4, EBAG9, DNM1, TMOD3, ST8SIA4, CSN1S1, PPP2R2C, WBP11, TSR1, GALK2, C4orf33, NPTN, PPP6C, CYYR1, GRB7, ITIH1, INTS7, DDX52, SLC6A3, ALPK1, INTS9, NDC1, DOK4, NXT2, ALOX5, DENND1A, INVS, C1orf115, TRA2B, TNFAIP3, FAM114A1, MARCHF6, MED4, TGFBRAP1, PRPF38B, PRMT6, SIN3A, RBMS1, CCL2, IL10RA, HLA-A, FABP4, POLR3D, CYP2C18, SMC1A, MYO7A, AMOTL1, EOGT, TATDN1, KIF26B, SMAD4, PARG, CD101, PDCD6, KANSL1L, HLA-DRB1, HMGCLL1, CDC14B, ANAPC1, GRM1, IK, ACAD10, TEAD4, TRAP1, SPMIP4, METTL16, C11orf71, SRC, ASPDH, IYD, RASGRP2, TG, WDSUB1, UBE2G2, CFH, HMGN4, BTD, KDM5B, BEND5, AVPR1A, SCO1, CETN3, FANCL, SPIRE1, TRMT10B, YAF2, BDP1, FOLR1, TOPBP1, RERG, LSAMP, HOOK2, SLC35D2, INTS11, SYNPO2L, REG3A, HSPA2, TRDMT1, SLC35A5, AIMP1, DNAAF2, SH3BGRL, TMTC2, ITGA6, CSF3, TAF13, APP, NSD1, LRRC37A, INSIG2, PLEKHD1, CEP43, TGFBR3, OR2H1, RHBG, HUS1, TFCP2, ENTHD1, ASB2, OVOL1, MT-ND2, ATP7A, ANKRD10, ATRX, CCDC17, WIPF3, NUDCD1, XCR1, PCM1, TTL, DCPS, ZWILCH, SDHD, MYH15, TMEM260, ZNF276, FBN1, C21orf91, PTEN, PIAS2, CPXM2, DIAPH2, NCAM1, NRAS, CHMP7, UBE4A, WASF1, MSRB2, FNDC3B, HLA-DQB2, PARN, ITGB2, ARSJ, FAM133B, ANKRD44, ESR1, RPP40, MT3, MFSD11, CYP2D6, PARD3, LSM3, ATP8A1, LSG1, GRAMD1B, RAB20, TBP, SERPINB6, MRO, NET1, TBPL1, MYL12B, AOC3, VRK3, KCNK5, NRAP, KDM4C, TMEM68, GPATCH2L, NDUFAF4, ZNF280D, S100A10, CCDC134, CES1, EXOC2, FGF12, SAMD4A, ACADSB, KDM6A, TFAM, CCL14, GASK1B, RPGR, MRPS16, PIK3R5, PRXL2B, TCP11L2, LIN9, FERRY3, UBE4B, IDH2, AHR, PIGB, SAMD12, DHX8, ABCD4, THTPA, TIAL1, TYW3, PANK3, TMEM87A, DPH3, C19orf38, ENPP2, CCBE1, DHX57, KTI12, PHF11, SERINC1, TECTA, GMEB1, ZRANB1, FKBP9, MYBPC3, LBR, PIK3CG, CD36, ALDH1B1, ADORA3, RNLS, MTG1, SHANK3, TOR3A, SETDB2, TUT7, MAST4, ZNF114, PPARG, ECHS1, ATP13A3, RPL7L1, HLA-DRB5, DYNLL2, TXLNA, ARSD, RMND5A, TMPO, ZKSCAN1, COLEC10, SLC18B1, SHQ1, YARS1, CIZ1, RRP36, PROM1, FARP1, USB1, NTNG1, MED13, CKS2, ATG7, RXYLT1, DSTN, BAALC, SLC6A1, RALA, ABCB8, SIRT5, SMAD6, ALOX12, OR6B1, PHYHD1, NUFIP1, RNASE4, FBXO24, C2CD3, CYP2C9, XYLT1, FGD6, PBDC1, SELENOF, SGPP1, RPS3A, NDFIP1, WNK1, ZMYND19, COMMD10, EIF2AK2, FABP3, ARHGAP10, EYA3, NUP188, AKR1C4, ABCC9, CLTC, CCT5, DIS3, ERMP1, HNF4A, FAM234A, ALDH18A1, SPEF2, TPD52, NSD3, ELP2, MAPK7, TMEM107, BRD10, CPSF4, XRCC5, C3orf52, EIF3D, NME2, DDB2, NCEH1, WDR59, PCMTD1, TUFT1, WASHC5, PAX7, MYB, COPA, ATP10D, TRMT13, CHFR, HACD4, TMEM181, SCCPDH, DRG2, CCDC71, ZFX, MCM6, INA, NAP1L4, ALDH7A1, PAFAH2, POLR3H, CLEC12A, PAXBP1, GDF9, ALG14, TBC1D16, PTPRR, TGS1, RNF19A, ENO2, GPR83, ZNF398, ZNF292, PDF, EGFLAM, PM20D1, NCKAP5, HSPA4, ZNF287, MERTK, TOPORS, IQSEC2, BMPER, ELOVL7, S100B, WDR26, SASH1, FBXL20, KIF1B, SUMF2, YTHDC2, TBCE, ICE2, TTC13, MRPL42, SLC25A12, MT-ATP6, RPP30, ARHGAP29, SYS1, SPATS2, CRISPLD1, ATP2A3, ITGB1, ANAPC7, HLA-G, SQLE, SUCLG1, FLT1, BCR, DDIT4L, N4BP2L1, ANO3, WDTC1, NAXE, PACRGL, HEY2, PIK3C3, RAB3GAP2, FAM53B, AGPS, MLKL, TMEM47, UGCG, FASTKD2, POLR1D, LYRM1, C5AR1, GPM6A, SCFD1, ARMH3, CLIC5, GPCPD1, XKR5, PDCL3, CLDN12, ITGB1BP2, RASAL2, GRPEL1, KIT, SLC19A3, APOOL, KCMF1, TJP2, CRADD, KCNJ3, MYEOV, WDR3, PRXL2C, CEP120, CPT1A, NFIA, FUNDC1, GIGYF2, ZNF79, BCAS2, PTGS2, FANCG, TANC2, LSP1, BCL2L2, IL13RA2, DNAJC11, EAPP, LRRIQ1, MT-ND1, CAPRIN2, GSTA2, RFX6, CTRL, PRPS1L1, ZNF268, DDX46, TPD52L2, HLX, TRIM65, CCNE1, CEBPZ, ABCA1, AHDC1, PLCG1, FHIT, TMEM263, TBCCD1, ZNF609, HLA-E, MBP, SSR2, WFDC1, C6, HSPA8, TPRKB, PEX6, MYH9, WFDC3, APTX, NOP2, LDB3, CYP4A22, NUP205, AMOTL2, PPIL2, CSTF2T, IL6ST, TMEM45B, CEMIP, SLC16A7, AKR1B1, SLC19A1, ABRAXAS2, SETD3, CDC42SE2, CEP83, NASP, RAB8B, DDX18, SHROOM2, MTMR7, TOR1A, FOXO3, SERPINI1, CHST7, TADA2B, ANKIB1, CIMAP1B, HERC1, SHANK2, NOC2L, AAGAB, WIPF2, SNX4, ABCG2, SMARCC2, STX18, GNPAT, GLUD1, SOD2, MMRN2, LPIN1, WARS2, ERGIC1, PAPOLA, EIF2B1, ESCO1, PIPOX, TAP1, CASQ2, KLHL7, PPIA, GCAT, EFCAB7, ITIH4, PRNP, FGFR1OP2, CD96, KRT4, ZFP64, RCOR1, PTPN1, SF1, ARHGAP26, RCCD1, KCNAB1, FGL1, TMEM72, SMDT1, PDPN, TRIM67, APLP2, SLC12A1, NKTR, SHCBP1, RO60, LGALS7, TSPAN2, STX11, POLD3, DKC1, MYO1D, DYNLT3, MOSPD2, NANP, COX5A, ANXA3, POLN, PIGT, TRAF6, MYL6B, NIP7, TEK, DLEC1, SYMPK, NARS2, FRYL, STAM2, CHMP4B, FZD8, CRYZ, MLYCD, MYRIP, GRAMD4, KARS1, NLE1, RPL21, DYNC2H1, NEK6, SLC9A4, ANAPC5, TRAF3, SYNGR1, TRAM1, DHX29, TMX1, PGBD1, ITLN2, HK2, UFD1, ADGRE2, CFHR2, ADAM23, HLA-B, MAP2, SLC4A7, PIGQ, SSX2IP, GNPDA1, GRK5, TPTE, TMEM242, ATRNL1, DMAC1, SLC38A3, KIAA0930, BTBD1, CBX1, SGCG, BYSL, STXBP5, ACKR3, AIFM2, CLN3, ILF2, DYM, SMOC2, CHPF, HP, USP47, ABT1, KCNJ9, CAPRIN1, RCN1, HDAC8, MT-ND4L, BTG1, RAB35, IFI44, GTF2H3, CCSER2, CREB1, NEMF, NUB1, TRIM15, POMGNT2, DEPDC5, ATXN1, EP300, ACKR5, ITGB5, CX3CR1, UBE2V1, KIF3C, NEK3, PHKA1, ABCB7, ACAT2, TMEM132C, NUDT15, C2orf42, TRIM46, CRACDL, ANXA7, GTF3C1, TMEM108, MS4A6A, LUM, XPR1, ELP5, PHRF1, PAAF1, TPMT, MFAP1, ANKRD49, HNRNPUL2, PTS, MGAT1, HLA-C, TRRAP, MOG, TGFBI, PTGER3, EBPL, MSR1, SALL3, VRK1, PBX2, MSS51, SERAC1, IFIT2, ARHGEF38, KIF2A, BBS9, TRPT1, SS18L2, MCAM, AIRE, PKHD1L1, CAST, TMEM119, RHNO1, EFHD2, STAM, MAGT1, BTBD19, KIF3A, SPX, GP1BB, RAB3GAP1, UAP1, CDKL1, LEPROT, PPP4R1, MSH3, AGBL5, CPLANE1, SMG8, CRYBB2, CDC42SE1, SARAF, DNAJC17, TRIOBP, ACE, FANCA, AGXT2, RPL35, TMEM42, ACADM, PLEKHA1, ZNF25, TTC39C, MUC20, SCUBE1, SLC22A4, LCMT2, CALD1, SEC24A, TOX4, NFATC1, KATNBL1, KPNA2, DNAJC7, PLK3, CSTF2, COMMD3, NUP160, FBXO32, NBN, PRDX3, SEMA5A, NSRP1, RCC1, BBS4, P4HA1, COL10A1, TOR1B, EPHA3, ZCCHC24, UPK3A, ZNF34, CPNE3, IWS1, BTC, ATG4A, PLBD2, PPP1R3D, PHKG1, MTMR1, TTC17, FAAH, GPI, STX16, DNMBP, GALK1, NHEJ1, ACOT6, TMEM176B, SLC67A2, UQCC1, ZNF256, TUFM, SLC46A3, FCF1, VPS72, LDAH, NEO1, LAMTOR5, RAC3, ZHX1, NPAS2, DOCK9, TTC38, LRRC75A, HBS1L, PHF2, CYP2C8, CLEC14A, NUDCD2, SH2D4A, SKA2, CYBRD1, ASXL2, RFK, ASAP1, RCN2, SLC10A5, RHEX, CMTM3, BTNL3, CREB3L2, RASA1, UPF2, SLC1A1, RIOX2, TANK, ARL6IP5, CCDC91, ZNF655

Column: 12864_2017_4001_MOESM9_ESM.xlsx-Sheet1-Unnamed_2
Caption: metabolism and cellular movement as the top over-represented biological pathways (Fig. 7; Additional file **9**)  Relationships between phenotypic variables and microarray data: list of genes selected within the first component of the sPLS analysis. Retained all gene-phenotypic variable pairs showed an absolute correlation score > 0.75. Related biological functions of selected genes was analyzed using IPA. (XLSX 36 kb)
Genes (248): SLC35H1, BPHL, SCARA5, PLEKHA8, PDK3, COX6C, DIO1, EPB41L3, DCLK1, SMAD2, TSPAN6, APOC3, SLC25A4, GDA, GSTA4, KCTD7, ATXN10, CXCL12, VDR, GPT, CRTAP, ARL4C, KLF9, SLC26A8, PRRG4, MSH6, MTHFD1L, FAM107A, TLE4, GDF15, BAMBI, DYNC2I2, FBXW9, COXFA4L3, CA4, STAT3, HOXA5, GNAZ, RAB31, ABCB11, MRPS6, REG3A, DPP4, ARHGAP9, NADK2, EFHC1, S100A14, ITIH3, MED14, SFRP4, SNX25, MED23, SMIM5, AGTR1, TXNIP, TMEM9, GLRX, CLCA1, LRRC17, GNA11, BOK, VAV3, VWA7, FHL5, SHMT1, DNM1L, MDK, ARL3, HID1, CASP1, CEBPA, CLDN2, ZFPM2, OLFM4, PIMREG, TUBA1A, PAFAH1B3, KRT20, B3GALNT1, SMPD3, SMPDL3B, B4GALT1, MAB21L3, GBP5, DNAJB11, TYRO3, G6PC1, TMEM200A, OPCML, CCR1, SLC39A4, SLC27A3, GRB14, BTBD3, MAGED2, DBNDD1, SLC39A11, RCBTB2, PRND, KHK, FAM3C, THRB, DEGS1, SDC2, BTNL2, FKBP5, FHL3, DDAH2, GAS6, ISYNA1, SSTR5, LRRC8D, SELENOO, IGF2BP1, C7, DPP3, SLC4A4, PREB, UNC5B, EGLN3, ZNF211, CD24, HPX, UGT2B4, RALGAPB, SPHK2, NACA, CASP8, GAL3ST1, CES3, SEC22B, DMBT1, UBQLN1, SLC25A44, SERPINE2, ACP6, PTPRU, SLC27A2, KLF10, NME4, WWC1, SHMT2, RNASEL, TOMM34, MFAP2, IGF1, IHH, HOMER2, UNC5CL, CASP7, SLC5A6, B4GALT3, LYZ, COL8A2, MAT1A, AREG, AHCYL2, OGA, MAD1L1, C4BPA, MST1, VEGFB, GHR, KLHL13, TBC1D10A, LY75, C5, ID2, FOLH1, SDCBP2, RPS6KB1, TCTN3, TNFSF15, DDR1, NICOL1, DMXL2, ZBTB10, CTHRC1, SNTA1, CXCR2, MFSD2A, GTF3C4, FABP1, ACE2, HEXB, EFEMP2, FGD6, LRFN4, AHCYL1, POR, CRELD1, RPS4X, REG3G, HMGA2, ASPG, NEDD9, CLDN15, LBP, SACK1B, BEX1, LGALS1, CDKN2B, TCN2, MYL7, APOBEC3F, TNNI3, SLC5A4, SDF2L1, PTPRB, RRAD, PNCK, YPEL1, SAPCD1, TCEA3, RAB27A, CYP51A1, ATIC, PDK4, TUBA1B, HIC2, PXK, BEX3, TPRA1, APOD, MYO1A, SLC24A4, CLEC3B, GPA33, ACAD11, PARP15, CYB5A, NLK, MON2, POMT2, SEC14L2, KLF11, BMP3, C1QTNF4, DCAF11, PLEK2, YPEL2, SCYL3, MGME1, RGS22, SLC44A4, IGDCC4, BNIP3L, GLS

Column: 12864_2017_4001_MOESM3_ESM.xlsx-Sheet1-Additional_File_3_Table_S3_Complete_list_of_DEPs_depending_on_parental_genotype_effect; 12864_2017_4001_MOESM3_ESM.xlsx-Sheet1-Unnamed_1
Caption: affected by maternal genotype in interaction with gestational age (FDR < 0.05, Additional file **3**)  Complete list of DEPs depending on parental genotype effect. (XLSX 13 kb)
Genes (18): HSPB3, ELP3, MTFR2, SMS, TALDO1, CD163, ZNF705A, FARP1, JMJD6, PAK2, RNPC3, MAP2K1, SRPX2, PF4, BAG6, BCKDHB, CYP11A1, POLR3D
